Paper: PMC7029484
Source: Rummagene, which extracts columns of genes from supplementary tables. Genes are given as human symbols even where the study used another organism, and not in the table's order.

Column: 13041_2020_561_MOESM3_ESM.xlsx-Table_S1-Table_S1_DEGs_in_heatmap_NT
Caption: these differentially expressed genes (DEGs) in NT and HPF, 107 genes were upregulated and 7**3**  Additional file 3: Table S1. DEGs in heatmap (NT). Related to Fig. 5C. Table S2. DEGs in heatmap (HPF). Related to Fig. 5D. Table S3. Profiles of GSEA. Table S4. Gene ontology terms (down in NT). List of GO terms negatively enriched in SBMA-MNs of NT (FDR < 0.2). Table S5. Gene ontology terms (down in HPF). List of GO terms negatively enriched in SBMA-MNs of HPF (FDR < 0.01). Table S6. Pathway terms (down in NT). List of pathway terms negatively enriched in SBMA-MNs of NT (FDR < 0.01). Table S7. Pathway terms (down in HPF). List of pathway terms negatively enriched in SBMA-MNs of HPF (FDR < 0.01). Table S8. The extracted upregulated genes in SBMA-MNs in GSEA. List of 96 genes that were significantly upregulated in enriched GO and pathway terms with p < 0.05 and significantly higher (> 2-fold) expression levels in SBMA-MNs than in control-MNs. Table S9. Primer sequences and cycling conditions for quantitative RT-PCR. Table S10. Antibodies for immunocytochemistry
Genes (70): IRX6, MPPED2, CALCB, ITGB4, OR51C1, HFE, GRIK1, NPPC, GPR83, KCNJ5, SHMT1, ISLR2, CPS1, MCTP2, HOXC8, CCDC169-SOHLH2, CDH22, DDIT4L, ARHGAP28, WSCD2, ODAD2, CD44, SIAH3, THSD4, GFAP, ABCC8, SBSPON, FGD5, NTF3, RGS5, C1QL1, ADAMTS5, FREM3, NKAIN3, SPINK2, FGF5, RASSF2, ADRA1D, SFRP4, IRX5, LRIG1, LMO1, RGS4, MTUS2, SMIM17, ALDH1L1, TMEM238L, RARRES2, KCNA1, FAM135B, PPP1R17, SLCO2B1, BACE2, CDH7, ANK1, MICA, ALDH1A2, FABP7, ANKH, KCNJ10, INSC, TNFSF11, SNCG, GRM2, GCH1, DOCK10, ARPP21, ULBP2, PDE4C, SCML4

Column: 13041_2020_561_MOESM3_ESM.xlsx-Table_S2-Table_S2_DEGs_in_heatmap_HPF
Genes (55): CHRNA1, MFRP, TRDN, GFAP, KIF20B, MASP1, FGB, ALDH1L1, TNFRSF11B, ITGB4, CDCA2, SOHLH2, C1QTNF5, CRLF1, RIPOR3, IGF1, WWC1, HOXC8, IGSF11, FABP7, DDIT4L, FAM107A, KCNJ10, SCUBE2, PKD1L1, TEK, HLA-DQB1, CENPE, FAM110C, SAP30, RAC2, PRR5-ARHGAP8, SGPP2, SLC25A18, GRID2, COLEC12, CLEC7A, CFHR1, MMP1, LPAR3, CEP55, RASSF2, CXCL14, RPE65, CFH, SOX6, INMT, ARHGAP8, ZFP36L1, PTGS1, TNIP3, FAM135B, EYA4, DGKG, SCARA3

Column: 13041_2020_561_MOESM3_ESM.xlsx-Table_S8-Table_S8_The_extracted_upregulated_genes_in_SBMA-MNs_in_GSEA
Genes (95): ABCC8, HLA-DQA1, IL1RAPL2, OR51E1, HLA-DQB2, WSCD2, GRID2, STRA6, OR10AD1, CCKAR, OR52K1, PDE5A, TRHDE, ADRA1D, FGB, GUCA1C, PRDM6, PRND, LMO1, KCNA1, DLGAP2, PTGER3, CXCL14, AGTR1, RAC2, ASIC2, KCNH6, OR6B1, ADRA1A, OR13C5, WNT3A, RSPO2, OR51E2, HTR2B, SLC6A3, GPR84, PNOC, CCKBR, OR7D2, FGA, GABRE, CALCR, DHH, PYGM, F2RL2, GRIK1, RXFP1, PRKG2, CHRNA9, HS3ST2, HOXD1, CDH22, CD22, SSTR1, DIO3, NPPC, NPFFR1, BDKRB1, SYT6, ADRA2A, CCR6, RBFOX3, CSMD1, TRPV6, PCDH8, TRPM2, CYSLTR1, C1QL4, TRPC5, DUOX2, NPBWR2, GATA5, WNT2B, CD300A, P2RX2, GPR83, HAPLN3, USH2A, ACP5, KCNJ9, ZAP70, SSTR4, PDYN, GFRA3, TNFRSF9, CNGA1, CAMK1G, SLC24A4, SLC4A1, SYT9, ANK1, CALCA, NPY4R, VIPR2, CACNA1I

Column: 13041_2020_561_MOESM3_ESM.xlsx-Table_S10-Table_S10_Primer_sequences_and_cycling_conditions_for_quantitative_RT-PCR
Genes (5): MNX1, AR, GFAP, CHAT, ISL1
